Paper: PMC11921230
Source: Rummagene, which extracts columns of genes from supplementary tables. Genes are given as human symbols even where the study used another organism, and not in the table's order.

Column: tlcr-14-02-491.nxml-Table_2-Gene
Genes (8): SACK1D, MACROD2, ST6GALNAC6, PKNOX2, CRTAC1, ADGRD1, GPIHBP1, CD36
